Paper: PMC6089081
Source: Rummagene, which extracts columns of genes from supplementary tables. Genes are given as human symbols even where the study used another organism, and not in the table's order.

Column: mmc1.xlsx-Table_S1-Unnamed_3
Caption: Supplementary material
Genes (46): AFG3L2, ATP5PO, CLPP, CLPX, DAP3, DBT, DECR1, DLAT, DLD, DLST, GATM, GLS, GLUD1, GRPEL1, GRPEL2, HINT2, HSD17B10, HSPA9, HSPE1, LETM1, LRPPRC, MDH2, MMAB, MRPS18B, MRPS22, MRPS23, MRPS27, MRPS31, MRPS34, MRPS7, MRPS9, NDUFA9, NDUFS1, NDUFS3, NDUFV1, NDUFV2, OGDH, OGDHL, PRDX3, PYCR1, PYCR2, SHMT2, SLIRP, TACO1, TIMM44, TRMT10C

Column: mmc1.xlsx-Table_S2-Unnamed_3
Caption: Supplementary material
Genes (45): AFG3L2, ATP5PO, CLPP, CLPX, DAP3, DBT, DECR1, DLAT, DLD, DLST, GATM, GLS, GLUD1, GRPEL1, GRPEL2, HINT2, HSD17B10, HSPE1, LETM1, LRPPRC, MDH2, MMAB, MRPS18B, MRPS22, MRPS23, MRPS27, MRPS31, MRPS34, MRPS7, MRPS9, NDUFA9, NDUFS1, NDUFS3, NDUFV1, NDUFV2, OGDH, OGDHL, PRDX3, PYCR1, PYCR2, SHMT2, SLIRP, TACO1, TIMM44, TRMT10C
